Source: Rummagene, which extracts columns of genes from supplementary tables. Genes are given as human symbols even where the study used another organism, and not in the table's order.

Genes (1293): AAAS AAR2 AATF ABCD3 ABCE1 ABCF1 ABCF2 ABT1 ACAA1 ACBD3 ACLY ACOT7 ACSL3 ADAR ADD1 ADD2 ADNP ADNP2 ADRM1 AFF4 AGAP3 AGL AGO2 AGRN AHCTF1 AHCY AHDC1 AIMP1 AIMP2 AKAP8 ALDH18A1 ALDOA ALG13 ALYREF AMOT ANK3 ANLN ANXA2 ANXA6 AP1M1 AP2A1 AP2A2 AP2B1 AP2M1 AP3B1 AP3D1 AP3M1 AP3M2 AP3S1 AP3S2 APEX1 API5 APLP2 APOBEC3H AQR ARCN1 ARID2 ARPC2 ARPC3 ARPC4 ARPC5 ARRB2 ASCC1 ASCC2 ASCC3 ASPH ATAD1 ATAD5 ATR ATRX ATXN10 ATXN2 AURKAIP1 AURKB B3GALT4 BACC1 BAG2 BAG3 BAG5 BANF1 BAX BAZ1A BAZ1B BAZ2A BBX BCAP31 BCAS2 BCCIP BCL7B BCL7C BCOR BIRC5 BLM BOLA2 BPTF BRCA2 BRD1 BRD2 BRD3 BRD4 BRD7 BRD9 BRPF1 BRWD1 BRWD3 BTAF1 BTF3 BUB1 BUB3 BUD13 BUD31 C1D C2CD5 CAAP1 CALD1 CALM3 CALR CALU CAPZB CASC3 CBR1 CBX1 CBX2 CBX3 CBX4 CBX5 CBX8 CCAR1 CCAR2 CCDC59 CCDC8 CCDC88A CCDC88C CCDC9 CCN1 CCN6 CCNK CCNL1 CCNL2 CCNT1 CCP110 CCT6A CDC20 CDC23 CDC27 CDC37 CDC40 CDC42 CDC42BPA CDC42BPB CDC5L CDC7 CDC73 CDCA2 CDCA5 CDCA7 CDK1 CDK12 CDK13 CDK4 CDK5 CDK9 CDYL CEBPZ CECR2 CELF1 CENPB CENPC CENPQ CENPU CENPV CEP70 CETN2 CHAF1A CHAF1B CHD1 CHD1L CHD2 CHD3 CHD4 CHD5 CHD6 CHD7 CHD8 CHD9 CHEK1 CHERP CHID1 CHPF2 CHTOP CIAO2B CIP2A CIRBP CIRSR CIZ1 CKAP2 CKAP4 CKAP5 CLIC1 CLINT1 CLK1 CLK2 CLK3 CLK4 CLPB CNN3 CNOT1 CNOT2 CNOT3 CNOT7 CNOT9 COA7 COG1 COIL COL4A5 COPA COPB1 COPB2 COPE COPG1 COPG2 COPRS COPZ1 CORO7 CPNE3 CPSF1 CPSF2 CPSF3 CPSF4 CPSF6 CPSF7 CPT1A CPVL CREB1 CSDE1 CSE1L CSNK2B CSRP2 CSTF1 CSTF2 CSTF3 CTCF CTR9 CTU1 CUL4A CUL4B CWC15 CWC22 CWC25 CWF19L1 CXXC1 DACH1 DAG1 DAPK3 DAXX DBNL DCAF7 DCD DCP1B DCTN1 DCTN2 DCTN4 DDB1 DDOST DDX1 DDX10 DDX17 DDX18 DDX20 DDX21 DDX23 DDX24 DDX27 DDX28 DDX31 DDX3X DDX41 DDX42 DDX46 DDX47 DDX5 DDX50 DDX51 DDX52 DDX54 DDX55 DDX56 DDX6 DEK DENR DHCR7 DHX15 DHX16 DHX30 DHX33 DHX35 DHX36 DHX37 DHX38 DHX40 DHX57 DHX8 DHX9 DIDO1 DIS3 DKC1 DMAP1 DNM2 DNMT1 DOCK7 DPM1 DPY30 DR1 DRG1 DRG2 DSC1 DSC2 DSC3 DSG1 DSG2 DYNC2I1 DZIP3 E2F6 E2F7 EBNA1BP2 ECT2 EDC3 EDC4 EDF1 EED EHD4 EHMT1 EHMT2 ELAVL1 ELOA ELOC ELP1 EMC1 EMC10 EMC2 EMC4 EMD ENAH ENY2 EP300 EP400 EPPK1 EPS8 ERCC3 ERCC6 ERH ESF1 ESPL1 ESRRA ESS2 ESYT1 ESYT2 ETFB EWSR1 EXD2 EXOC1 EXOC2 EXOC4 EXOC6 EXOC7 EXOC8 EZH2 FABP5 FAF2 FANCI FARP1 FAS FBXW11 FCF1 FEN1 FGD6 FKBP3 FKBP4 FKBP8 FLII FLNA FLNB FLNC FLOT1 FLOT2 FMNL2 FMR1 FRG1 FSCN1 FUBP1 FUBP3 FUS FXR1 FXR2 FYRD1 FYTTD1 G3BP1 G3BP2 GANAB GAR1 GATD1 GCN1 GFAP GFPT1 GID8 GLE1 GLYR1 GNAI3 GNL3 GNL3L GOPC GOSR1 GPC1 GPC3 GPC4 GPC6 GPKOW GPRASP2 GRWD1 GSTP1 GTF2I GTPBP4 GTSE1 GYS1 GZF1 H1-0 H1-10 H2AC25 H2AX H2AZ2 HACD3 HAUS1 HAUS6 HAX1 HBB HBS1L HCFC1 HDAC1 HDAC2 HDX HELLS HELZ HERC2 HERC5 HIRA HLTF HM13 HMGA1 HMGA2 HMGB1 HMGB2 HMGN1 HMGN2 HMGN4 HMOX2 HNRNPC HNRNPD HNRNPF HNRNPK HNRNPL HNRNPM HNRNPR HNRNPU HPRT1 HSD17B10 HSDL2 HUWE1 HYOU1 IGF2R IKBKG ILF2 ILF3 ILK ILKAP IMP3 IMP4 ING5 INO80 INTS12 IPO4 IPO8 IQCB1 IRS4 ISY1 ITGAM IVNS1ABP IWS1 JADE1 JADE3 JAK1 JPH1 JUN KANK1 KANK2 KAT6A KAT7 KDM1A KDM1B KDM2B KDM5A KHSRP KIF11 KIF14 KIF1B KIF22 KIF23 KIF27 KIF2A KIF2C KIF4A KIF5B KIFC1 KIN KLHL7 KMT2A KNOP1 KPNB1 KPRP KRI1 KRR1 KTN1 LARP1 LARP4 LARP7 LBR LCORL LDHA LDHB LEMD2 LENG8 LEO1 LIMA1 LIN7C LLPH LMAN1 LMNA LMNB1 LMNB2 LMO7 LRCH2 LRCH3 LRIF1 LRWD1 LSM11 LSM12 LSM2 LSM3 LSM4 LSM5 LSM6 LSM8 LTBP1 LTN1 LTV1 LUC7L LUZP1 LYAR LZTS2 MACF1 MAEA MAGT1 MAK16 MAP1B MAP4 MAP7 MAP9 MARK2 MARK3 MATR3 MAX MBD1 MBD2 MBD3 MCM10 MCM2 MCM3 MCM3AP MCM4 MCM5 MCM6 MCM7 MCRS1 MDC1 MDN1 MEAF6 MECP2 MED17 MED19 MED4 MEN1 MEPCE MFAP1 MGAT1 MICOS13 MIF MLEC MLF1 MLF2 MLLT1 MLLT3 MMGT1 MOGS MORC2 MORC4 MOV10 MPHOSPH10 MPRIP MRE11 MRTO4 MSH2 MSH3 MSH6 MSL1 MT-ATP8 MT-CO2 MTA1 MTA2 MTA3 MTDH MTF2 MTMR1 MTPN MTREX MTX1 MTX2 MYCBP MYEF2 MYH10 MYH14 MYH9 MYL1 MYL6 MYO1B MYO1C MYO1D MYO1E MYO5A MYO5B MYO6 MZT2A NAA10 NAA40 NASP NAT10 NBN NCBP1 NCBP2 NCBP3 NCLN NCOA5 NCOR1 NDC1 NEDD1 NEFL NEK6 NET1 NFXL1 NGDN NHP2 NIPBL NKAP NKRF NKTR NLE1 NME2 NMT1 NOB1 NOC2L NOC3L NOC4L NOL10 NOL11 NOL12 NOL6 NOL7 NOL8 NOL9 NOLC1 NOM1 NOMO3 NONO NOP10 NOP14 NOP16 NOP2 NOP56 NOP58 NOP9 NOS1AP NOSIP NPM1 NPM3 NSD1 NSD2 NSD3 NSF NSRP1 NSUN2 NSUN4 NTPCR NUCKS1 NUDC NUDT21 NUFIP2 NUMA1 NUMB NUP35 NUP42 NUP43 NUP50 NUP54 NUP62 NUP88 NUP93 NUP98 NUSAP1 NVL NXF1 ODR4 OGT OLA1 ORC1 ORC2 ORC3 OTUD4 P4HA1 P4HB PA2G4 PABPC1 PABPC4 PABPN1 PAF1 PALLD PARP1 PARP12 PARP2 PATZ1 PBRM1 PCBP1 PCBP2 PCF11 PCGF1 PCGF6 PCID2 PCM1 PCNA PCNP PCNT PDCD11 PDCD2 PDCD6 PDCD7 PDIA3 PDIA4 PDIA5 PDIA6 PDS5A PDS5B PELO PELP1 PFDN2 PGAM1 PGK1 PHB1 PHB2 PHC1 PHF1 PHF10 PHF14 PHF2 PHF3 PHF5A PHF6 PHF8 PHGDH PHIP PHKG2 PHRF1 PI4KA PIGK PIK3R2 PIN1 PITX1 PKN2 PKN3 PKP1 PKP2 PKP4 PLCD3 PLEC PLK1 PLOD1 PLOD3 PLRG1 PML PMS2 PNISR PNKP PNMA2 PNO1 POF1B POGZ POLDIP3 POLR1C POLR1E POLR1F POLR1G POLR2A POLR2B POLR2C POLR2D POLR2G POLR2I POLR2J POLR2L POP1 POP4 POP7 PPIA PPIB PPID PPIE PPIG PPIH PPIL1 PPIL3 PPIL4 PPM1B PPM1G PPP1CA PPP1CB PPP1R12A PPP1R3A PPP2R1A PPP5C PPWD1 PQBP1 PRC1 PRCC PRDM2 PRDX1 PRDX2 PRDX4 PRDX6 PREB PRKDC PRKRA PRMT1 PRPF19 PRPF3 PRPF31 PRPS1 PRR12 PRR14 PRR3 PSIP1 PSMD1 PSMD2 PSMD3 PSMD4 PSMD6 PSMD7 PSME3 PSPC1 PTBP1 PTBP3 PTMA PUF60 PUM1 PUM3 PURA PWP1 PWP2 PYCR2 QKI QPCT QPCTL RAB10 RAB1A RAB1B RAB21 RAB5B RAB5C RAB6A RAB7A RABL3 RACK1 RAD18 RAD21 RAD50 RADX RAI1 RALA RALY RAN RAP1B RBBP4 RBBP5 RBBP6 RBBP7 RBM10 RBM14 RBM15 RBM17 RBM19 RBM22 RBM23 RBM25 RBM26 RBM27 RBM28 RBM3 RBM33 RBM34 RBM39 RBM4 RBM42 RBM45 RBM5 RBM6 RBM7 RBM8A RBMX RBMX2 RBP2 RBX1 RCC1 RCC2 RCL1 RCN1 RCN2 RCOR1 RECQL5 REST REXO4 RFC1 RFC2 RFC3 RFC4 RFC5 RGPD3 RGPD8 RIF1 RING1 RIOK1 RIPK1 RLF RMDN3 RMP64 RNF40 RNPC3 RNPS1 ROCK1 RPA1 RPA2 RPN1 RPN2 RPP14 RPP30 RPP40 RPRD2 RPS19BP1 RRP12 RRP15 RSBN1 RSF1 RSRC1 RSRC2 RTCB RTF1 RTKN RTRAF SAFB SAFB2 SAMM50 SAP18 SAP30 SARNP SART3 SATB2 SAV1 SBF1 SCAF4 SCAF8 SCFD1 SCML2 SCRIB SCRN1 SCYL2 SDC4 SDF2 SEC13 SELENOH SEMG1 SEMG2 SENP1 SENP2 SENP3 SET SETD2 SF3A1 SF3A2 SF3A3 SF3B1 SF3B2 SF3B3 SF3B4 SF3B5 SF3B6 SFPQ SFXN1 SFXN4 SGF29 SGO2 SGPL1 SIN3A SKA1 SKI SKIC2 SKIC3 SKIC8 SKP1 SLC30A9 SLIT2 SLK SLTM SLU7 SMAD3 SMARCB1 SMC1A SMC2 SMC3 SMC4 SMC5 SMC6 SMG9 SMNDC1 SMTN SMU1 SND1 SNIP1 SNRPA SNRPD1 SNRPD2 SNRPD3 SNW1 SNX2 SNX3 SNX4 SNX5 SNX6 SNX9 SOAT1 SON SP110 SPAG1 SPC24 SPCS2 SPEN SPICE1 SPIN1 SPIN3 SPIN4 SPOP SPTBN1 SPTLC2 SRBD1 SRCAP SREK1 SRP14 SRP19 SRP54 SRP68 SRP72 SRPK1 SRPK2 SRPRA SRPRB SRRM1 SRRM2 SRRT SRSF1 SRSF2 SRSF3 SRSF4 SRSF5 SRSF6 SRSF7 SRSF8 SRSF9 SS18 SS18L1 SSRP1 STAT1 STAU1 STAU2 STIP1 STK26 STK38 STOM STRAP STRBP STT3A STT3B STUB1 STX12 STX18 STX5 STX7 STX8 SUGP1 SUGP2 SULF2 SUMO1 SUN1 SUN2 SURF6 SUZ12 SVIL SYF2 SYK SYMPK SYNRG TAB1 TAB2 TAB3 TADA3 TAF15 TAF1B TAF1C TAF1D TAF6L TAOK2 TARBP2 TASOR TBCB TBL2 TBL3 TC2N TCF20 TCF25 TDRD3 TDRKH TECR TENT4B TERF2 TET2 TEX10 TFDP1 THOC1 THOC2 THOC3 THOC5 THOC6 THOC7 TIAL1 TJP2 TKT TLE3 TMA16 TMCO1 TMED7 TMED9 TMOD1 TMOD2 TMOD3 TMTC3 TMUB1 TOE1 TONSL TOP1 TOP2A TOP2B TP53 TPM3 TPM4 TPR TPT1 TPX2 TRA2A TRA2B TRAM1 TRAPPC14 TRIM21 TRIM28 TRIM4 TRIM6 TRIM71 TRIP12 TRIP4 TRMT1L TRRAP TSEN34 TSR1 TTF1 TTK TUT7 TWF1 TWF2 TXLNA TYK2 U2AF2 U2SURP UBA1 UBN1 UBN2 UBQLN2 UBR5 UBTF UFL1 UHRF1 UMPS UPF1 UQCRQ USP9X UTP11 UTP15 UTP18 UTP20 UTP23 UTP3 UTP4 UTP6 VAPA VAPB VAT1 VCAN VDAC1 VDAC2 VDAC3 VPS16 VPS4A VPS72 VRK2 VRK3 VTA1 VTI1B WAPL WBP11 WDHD1 WDR1 WDR18 WDR26 WDR3 WDR33 WDR36 WDR43 WDR46 WDR48 WDR5 WDR6 WDR70 WDR74 WDR75 WDR76 WDR77 WDR82 WIZ WWOX XAB2 XPC XPO1 XPR1 XRCC1 XRCC5 XRCC6 XRN2 YJU2 YLPM1 YPEL5 ZBED4 ZBTB5 ZC3H4 ZC3H6 ZC3H8 ZCRB1 ZDBF2 ZFHX3 ZFHX4 ZFP62 ZFP91 ZFR ZFY ZGPAT ZMYM1 ZMYM2 ZMYM3 ZMYM4 ZNF22 ZNF24 ZNF48 ZW10 ZYX
Column: FSB2-39-e70632-s002.xlsx-CHD8N-Gene_Name

Genes (1330): AAAS AAR2 AATF ABCD3 ABCE1 ABCF1 ABCF2 ABT1 ACAA1 ACLY ACOT8 ACSL3 ACTG1 ACTN1 ACTN4 ADAR ADD1 ADNP ADNP2 AFF4 AGAP3 AGL AGO2 AGPS AGRN AHCTF1 AHCY AHDC1 AIMP1 AIMP2 AKAP8 ALDH18A1 ALDOA ALG13 ALMS1 ALYREF AMOT ANK3 ANLN ANXA2 ANXA6 AP1M1 AP2A1 AP2A2 AP2B1 AP3B1 AP3D1 AP3M1 AP3S1 AP3S2 APEX1 API5 APLP2 APOBEC3H AQR ARCN1 ARID2 ARL6IP5 ARPC2 ARPC3 ARPC4 ARRB2 ASCC1 ASCC2 ASCC3 ASPH ATAD1 ATAD5 ATM ATRX ATXN10 ATXN2 AUP1 AURKAIP1 AURKB B3GALT4 BACC1 BAG2 BAG3 BAHD1 BANF1 BARD1 BAX BAZ1A BAZ1B BAZ2A BBX BCAP31 BCAS2 BCCIP BCL7C BEND7 BIRC5 BLM BMI1 BMS1 BNC2 BOLA2 BOP1 BPTF BRCA2 BRD1 BRD2 BRD3 BRD4 BRD7 BRD9 BRPF1 BRPF3 BRWD1 BRWD3 BTAF1 BTF3 BUB3 BUD13 BUD31 BZW1 C19orf53 C2CD5 CAAP1 CALD1 CALM3 CALR CALU CAP2 CAPZB CASC3 CBLL1 CBR1 CBX1 CBX2 CBX3 CBX4 CBX5 CBX8 CCAR1 CCAR2 CCDC59 CCDC88A CCDC88C CCDC9 CCN1 CCN6 CCNK CCNL1 CCNL2 CCNT1 CCP110 CCT6A CDC20 CDC23 CDC27 CDC37 CDC40 CDC42 CDC42BPA CDC42BPB CDC5L CDC6 CDC7 CDC73 CDCA2 CDCA5 CDCA7 CDK1 CDK12 CDK13 CDK4 CDK9 CDYL CEBPZ CECR2 CELF1 CENPB CENPC CENPQ CENPU CENPV CEP70 CEP85 CETN2 CHAF1A CHAF1B CHD1 CHD1L CHD2 CHD3 CHD4 CHD5 CHD6 CHD7 CHD8 CHD9 CHEK1 CHERP CHTOP CIAO2B CINP CIRBP CIRSR CIZ1 CKAP2 CKAP4 CKAP5 CLIC1 CLK1 CLK2 CLK3 CLK4 CLPB CMBL CNN3 CNOT1 CNOT2 CNOT3 CNOT7 CNOT9 COIL COL4A5 COMT COPA COPB1 COPB2 COPE COPG1 COPG2 COPRS COPZ1 CORO7 COX6C CPNE3 CPSF1 CPSF2 CPSF3 CPSF4 CPSF6 CPSF7 CPT1A CPVL CSDE1 CSE1L CSNK2B CSRP2 CSTF1 CSTF2 CSTF3 CTCF CTR9 CTSV CUL4A CUL4B CWC15 CWC22 CWC25 CWC27 CWF19L1 CXXC1 DACH1 DAG1 DAPK3 DAXX DBF4 DBNL DCAF7 DCD DCDC2 DCP1B DCTN1 DCTN2 DCTN3 DCTN4 DDB1 DDOST DDX1 DDX10 DDX17 DDX18 DDX20 DDX21 DDX23 DDX24 DDX27 DDX28 DDX31 DDX3X DDX41 DDX42 DDX46 DDX47 DDX49 DDX5 DDX50 DDX51 DDX52 DDX54 DDX55 DDX56 DDX6 DEK DENR DHCR7 DHX15 DHX16 DHX29 DHX30 DHX33 DHX35 DHX36 DHX37 DHX38 DHX40 DHX57 DHX8 DHX9 DIDO1 DIS3 DKC1 DLG3 DMAP1 DNM2 DNMT1 DOCK7 DPM1 DPY30 DR1 DRG1 DSC2 DSC3 DSG2 DTX3L DYNC2I1 DYNC2I2 DZIP3 E2F6 E2F7 EBNA1BP2 EDC4 EDF1 EED EHD4 EHMT1 EHMT2 EIF2A EIF2D EIF3A EIF3B EIF3C EIF3D EIF3E EIF3F EIF3G EIF3H EIF3I EIF3J EIF3K EIF3L EIF3M ELAVL1 ELOA ELOC EMD ENAH ENY2 EP300 EP400 EPPK1 EPS8 ERCC3 ERCC6 ERH ERVMER34-1 ESCO2 ESF1 ESRRA ESS2 ESYT1 ESYT2 ETFB EWSR1 EXD2 EXOC1 EXOC2 EXOC3 EXOC4 EXOC5 EXOC6 EXOC7 EXOC8 EZH2 FABP5 FAF2 FANCI FARP1 FAS FAT1 FBXW11 FCF1 FEN1 FIG4 FKBP3 FKBP4 FKBP8 FLII FLNA FLNB FLNC FLOT1 FLOT2 FMNL2 FMOD FMR1 FRG1 FSCN1 FUBP1 FUBP3 FUS FXR1 FXR2 FYRD1 FYTTD1 G3BP1 G3BP2 GANAB GAR1 GATD1 GCN1 GFPT1 GID8 GLE1 GLYR1 GNAI2 GNAI3 GNL3 GNL3L GPC1 GPC4 GPC6 GPKOW GPRASP2 GRWD1 GSTP1 GTF2I GTPBP4 GTSE1 GYS1 GZF1 HACD3 HAUS1 HAX1 HBS1L HCFC1 HDAC1 HDAC2 HDX HELLS HELZ HELZ2 HERC2 HERC5 HIRA HLTF HMGA1 HMGA2 HMGB1 HMGB2 HMGN1 HMGN2 HMGN3 HMGN4 HNRNPC HNRNPD HNRNPF HNRNPK HNRNPL HNRNPM HNRNPR HNRNPU HPRT1 HUWE1 HYOU1 IGF2R ILF2 ILF3 ILK ILKAP IMP3 IMP4 ING4 ING5 INO80 INTS12 IPO7 IPO8 IQCB1 IRS4 ISY1 ITGAM IVNS1ABP IWS1 JADE1 JADE3 JAK1 JPH1 JUN KANK1 KANK2 KAT6A KAT6B KAT7 KDM1A KDM1B KDM2A KDM2B KDM5A KDM5B KEAP1 KHSRP KIF11 KIF14 KIF22 KIF23 KIF2A KIF2C KIF5B KIFC1 KIN KLHL7 KMT2A KMT2B KNOP1 KPNB1 KRI1 KRR1 KTN1 LAMA3 LARP1 LARP4 LARP7 LBR LCORL LEMD2 LENG8 LEO1 LIMA1 LIMS1 LIN7C LLPH LMNA LMNB1 LMNB2 LMO7 LRCH2 LRCH3 LRIF1 LRWD1 LSG1 LSM10 LSM11 LSM12 LSM2 LSM3 LSM4 LSM5 LSM6 LSM8 LTN1 LTV1 LUC7L LUZP1 LYAR LZTS2 MACF1 MAEA MAGT1 MAK16 MAP1B MAP4 MAP7 MARK2 MARK3 MATR3 MAX MBD1 MBD2 MBD3 MBD4 MCM10 MCM2 MCM3 MCM3AP MCM4 MCM5 MCM6 MCM7 MCRS1 MDC1 MDN1 MEAF6 MECP2 MED1 MED19 MED4 MEN1 MEPCE MFAP1 MGAT1 MICOS13 MIF MKRN2 MLEC MLF1 MLF2 MLLT1 MLLT3 MOGS MORC2 MORC4 MOV10 MPHOSPH10 MPRIP MRE11 MRTO4 MSH2 MSH6 MSL1 MT-CO2 MTA1 MTA2 MTA3 MTCL2 MTDH MTF2 MTHFS MTMR1 MTREX MTX1 MTX2 MYCBP MYEF2 MYH10 MYH14 MYL3 MYL6 MYL6B MYO19 MYO1B MYO1C MYO1D MYO1E MYO5A MYO5B MYO5C MYO6 MYO9A MZT2A NAA10 NAA40 NASP NAT10 NBN NCBP1 NCBP2 NCBP3 NCLN NCOA5 NCOR1 NDC1 NDE1 NDNF NEDD8 NEFL NEMF NET1 NEXN NFXL1 NGDN NHP2 NIP7 NIPBL NKAP NKRF NKTR NLE1 NME2 NMT1 NOB1 NOC2L NOC3L NOC4L NOL10 NOL11 NOL12 NOL6 NOL7 NOL8 NOL9 NOLC1 NOM1 NOMO2 NONO NOP10 NOP14 NOP16 NOP2 NOP53 NOP56 NOP58 NOP9 NOS1AP NOSIP NPM1 NPM3 NSA2 NSD1 NSD2 NSD3 NSF NSRP1 NSUN2 NTPCR NUCKS1 NUDC NUDT21 NUFIP2 NUMA1 NUMB NUP35 NUP42 NUP43 NUP50 NUP54 NUP62 NUP85 NUP88 NUP93 NUP98 NUSAP1 NVL NXF1 OASL ODR4 OGT OLA1 ORC1 ORC2 ORC3 ORC4 OTUD4 P4HA1 P4HB PA2G4 PABPC1 PABPC4 PABPN1 PAF1 PALLD PALM2AKAP2 PARP1 PARP12 PARP2 PATZ1 PBRM1 PCBP1 PCBP2 PCGF1 PCGF6 PCID2 PCM1 PCNA PCNP PCNT PDCD11 PDCD2 PDCD5 PDCD6 PDCD7 PDGFA PDIA3 PDIA4 PDIA5 PDIA6 PDS5A PDS5B PELO PELP1 PGAM1 PGK1 PHB1 PHB2 PHC1 PHC2 PHF10 PHF14 PHF2 PHF3 PHF5A PHF6 PHF8 PHIP PHKG2 PHRF1 PI4KA PIGK PIK3R2 PIN1 PITX2 PKN2 PKN3 PKP2 PKP4 PLCD3 PLEC PLK1 PLOD3 PLRG1 PNISR PNKP PNMA2 PNO1 POGZ POLDIP3 POLR1C POLR1E POLR1G POLR2A POLR2B POLR2C POLR2D POLR2G POLR2I POLR2J POP1 POP4 POP7 POTEJ PPIA PPID PPIE PPIG PPIH PPIL1 PPIL3 PPIL4 PPM1B PPM1D PPM1G PPP1CA PPP1CB PPP1R3A PPP2R1A PPP5C PPP6R1 PPWD1 PQBP1 PRC1 PRDM2 PRDX1 PRDX2 PRDX4 PREB PRKDC PRKRA PRMT1 PRPF19 PRPF3 PRPF31 PRPS1 PRPS2 PRR11 PRR12 PRR14 PRR3 PSIP1 PSMD1 PSMD2 PSMD3 PSMD4 PSMD6 PSMD7 PSME3 PSPC1 PTBP1 PTBP3 PTMA PTPRF PTS PUF60 PUM1 PUM3 PURA PWP1 PWP2 PYCR2 QKI QPCT QPCTL RAB10 RAB1A RAB1B RAB21 RAB2A RAB5B RAB5C RAB6A RAB7A RABL3 RAC2 RACK1 RAD18 RAD21 RAD50 RADX RAI1 RAI14 RALA RALY RAN RAP1B RBBP4 RBBP5 RBBP6 RBBP7 RBM10 RBM14 RBM15 RBM17 RBM19 RBM22 RBM23 RBM25 RBM26 RBM27 RBM28 RBM3 RBM34 RBM39 RBM4 RBM42 RBM45 RBM5 RBM6 RBM7 RBM8A RBMX RBMX2 RBP2 RBX1 RCC1 RCC2 RCL1 RCN1 RCN2 RCOR1 RECQL5 REST REXO4 RFC1 RFC2 RFC3 RFC4 RFC5 RHOA RIF1 RING1 RIOK1 RIOK3 RIPK1 RLF RMDN3 RMP64 RNF40 RNF6 RNPC3 RNPS1 ROCK1 RP9 RPA1 RPA2 RPF1 RPF2 RPN1 RPN2 RPP14 RPP30 RPRD2 RPS19BP1 RRBP1 RRN3 RRP12 RRP15 RRS1 RSBN1 RSF1 RSL24D1 RSRC1 RSRC2 RTCB RTF1 RTN4 RTRAF SAFB SAFB2 SAMM50 SAP18 SAP30 SARNP SART3 SATB2 SAV1 SBDS SBF1 SCAF4 SCAF8 SCAI SCFD1 SCMH1 SCML2 SCN2A SCRIB SCRN1 SCYL2 SDC2 SDC4 SDE2 SDF2 SEC13 SELENOH SENP1 SENP2 SENP3 SENP7 SET SETD2 SF3A1 SF3A2 SF3A3 SF3B1 SF3B2 SF3B3 SF3B4 SF3B5 SF3B6 SFPQ SFXN1 SFXN4 SGF29 SGO1 SGO2 SGPL1 SHPRH SIN3A SKA1 SKI SKIC2 SKIC3 SKIC8 SKP1 SLF1 SLF2 SLIT2 SLK SLTM SLU7 SMAD3 SMARCB1 SMC1A SMC2 SMC3 SMC4 SMC5 SMC6 SMG9 SMNDC1 SMTN SMU1 SND1 SNIP1 SNRPA SNRPD1 SNRPD2 SNRPD3 SNW1 SNX2 SNX3 SNX5 SNX6 SNX9 SOAT1 SON SP110 SPAG1 SPC24 SPCS2 SPCS3 SPECC1 SPEN SPICE1 SPIN1 SPIN3 SPIN4 SPTBN1 SPTLC2 SRBD1 SRCAP SREK1 SRP14 SRP19 SRP54 SRP68 SRP72 SRPK1 SRPK2 SRPRA SRPRB SRPX SRRM1 SRRM2 SRRT SRSF1 SRSF2 SRSF3 SRSF4 SRSF5 SRSF6 SRSF7 SRSF8 SRSF9 SS18 SSH1 SSRP1 STAT1 STAU1 STAU2 STIP1 STK26 STK38 STRAP STRBP STT3A STT3B STUB1 STX12 STX5 STX7 STX8 SUGP1 SUGP2 SULF2 SUN1 SUN2 SURF6 SUZ12 SVIL SYAP1 SYBU SYF2 SYK SYMPK SYNE1 SYNE2 TAB1 TAB2 TAB3 TADA3 TAF1 TAF10 TAF12 TAF15 TAF1B TAF1C TAF1D TAF2 TAF3 TAF4 TAF6L TAF7 TAF9B TAOK2 TARBP2 TASOR TBL2 TBL3 TC2N TCF20 TCF25 TDRD3 TDRKH TECR TENT4B TERF2 TEX10 TFDP1 THOC1 THOC2 THOC3 THOC5 THOC6 THOC7 TICRR TJP2 TKT TMA16 TMCO1 TMOD1 TMOD2 TMOD3 TMTC3 TOE1 TOM1 TONSL TOP1 TOP2A TOP2B TP53 TPM3 TPM4 TPR TPT1 TPX2 TRA2A TRA2B TRAPPC14 TRIM21 TRIM28 TRIM4 TRIM6 TRIM71 TRIP12 TRIP4 TRMT1L TSR1 TTC14 TTK TUT7 TWF2 U2AF2 U2SURP UBA1 UBL5 UBN1 UBN2 UBQLN2 UBTF UFL1 UFM1 UHRF1 UMPS UPF1 UQCRQ USP9X UTP11 UTP15 UTP18 UTP20 UTP23 UTP3 UTP4 UTP6 VCAN VDAC1 VDAC2 VDAC3 VPS16 VPS4A VPS72 VPS8 VRK1 VRK2 VRK3 VTA1 VTI1B WAPL WBP11 WDHD1 WDR1 WDR12 WDR18 WDR26 WDR3 WDR33 WDR36 WDR43 WDR46 WDR48 WDR5 WDR55 WDR6 WDR70 WDR75 WDR76 WDR77 WDR82 WDR83 WIZ XAB2 XIRP2 XPC XPO1 XPR1 XRCC1 XRCC5 XRCC6 XRN1 XRN2 YLPM1 YPEL5 ZBED4 ZBTB5 ZC3H4 ZC3H6 ZC3H8 ZCRB1 ZDBF2 ZFHX3 ZFHX4 ZFP62 ZFP91 ZFR ZFY ZMAT2 ZMYM1 ZMYM2 ZMYM3 ZMYM4 ZNF146 ZNF22 ZNF24 ZNF48 ZW10 ZYX
Column: FSB2-39-e70632-s002.xlsx-CHD9N-Gene_Name

Genes (1517): AAAS AAR2 AATF ABCD3 ABCE1 ABCF1 ABCF2 ABCF3 ABT1 ACAA1 ACACA ACBD3 ACLY ACOT8 ACSL3 ACTN1 ACTN4 ADAR ADD1 ADD2 ADH5 ADNP ADNP2 AFAP1 AFF4 AGAP3 AGL AGO2 AGPS AGRN AHCTF1 AHCY AHDC1 AIF1L AIMP1 AIMP2 AKAP8 ALDH18A1 ALDOA ALG13 ALMS1 ALYREF AMOT ANAPC10 ANAPC16 ANAPC5 ANK3 ANLN ANXA2 ANXA6 AP1M1 AP2A1 AP2A2 AP2B1 AP2M1 AP2S1 AP3B1 AP3D1 AP3M1 AP3S1 AP3S2 APEX1 API5 APLP2 APOBEC3H AQR ARCN1 ARF1 ARF4 ARID2 ARL6IP5 ARPC3 ARPC4 ARRB2 ASCC1 ASCC2 ASF1A ASH2L ASPH ATAD1 ATAD5 ATF3 ATM ATRX ATXN10 ATXN2 AUP1 AURKAIP1 AURKB B3GALT4 BACC1 BAG2 BAG3 BAHD1 BANF1 BARD1 BAZ1A BAZ1B BAZ2A BAZ2B BBX BCAP31 BCAS2 BCCIP BCL7C BCOR BEND3 BEND7 BIRC5 BLM BMI1 BMS1 BOLA2 BOP1 BPTF BRCA1 BRCA2 BRD1 BRD2 BRD3 BRD4 BRD7 BRD8 BRD9 BRPF1 BRPF3 BRWD1 BRWD3 BTAF1 BTF3 BUB3 BUD13 BUD31 C19orf53 C2CD5 CALD1 CALM3 CALR CALU CAND1 CAND2 CAP1 CAP2 CAPZB CASC3 CBLL1 CBR1 CBX1 CBX2 CBX3 CBX4 CBX5 CBX8 CCAR1 CCAR2 CCDC59 CCDC88A CCDC88C CCDC9 CCN1 CCN6 CCNB1 CCNK CCNL1 CCNL2 CCNT1 CCP110 CCT6A CDC16 CDC20 CDC23 CDC27 CDC37 CDC40 CDC42 CDC42BPA CDC42BPB CDC5L CDC6 CDC7 CDC73 CDCA2 CDCA5 CDCA7 CDK1 CDK12 CDK13 CDK4 CDK9 CDYL CEBPZ CECR2 CELF1 CENPB CENPC CENPQ CENPU CENPV CEP44 CEP70 CEP85 CETN2 CFB CHAF1A CHAF1B CHD1 CHD1L CHD2 CHD3 CHD4 CHD5 CHD6 CHD7 CHD8 CHD9 CHERP CHID1 CHTOP CINP CIRBP CIRSR CISD1 CIZ1 CLIC1 CLIC4 CLINT1 CLK1 CLK2 CLK3 CLK4 CLPB CMTR1 CNBP CNN3 CNOT1 CNOT2 CNOT3 CNOT7 CNOT9 COBL COIL COL4A5 COPA COPB1 COPB2 COPE COPG1 COPG2 COPRS COPS4 COPZ1 CORO7 CPNE1 CPNE3 CPSF1 CPSF2 CPSF3 CPSF4 CPSF6 CPSF7 CPT1A CPVL CRACD CSDE1 CSE1L CSN2 CSNK2B CSRP1 CSRP2 CSTF1 CSTF2 CSTF3 CTBP1 CTBP2 CTCF CTR9 CTSV CUL3 CUL4A CUL4B CWC15 CWC22 CWC25 CWC27 CWF19L1 CXXC1 DACH1 DAG1 DAPK3 DAXX DBF4 DBNL DCAF1 DCAF7 DCD DCLK1 DCP1B DCTN1 DCTN2 DCTN3 DCTN4 DCTN5 DCTN6 DCUN1D5 DDB1 DDOST DDX1 DDX10 DDX17 DDX18 DDX20 DDX21 DDX23 DDX24 DDX27 DDX28 DDX31 DDX3X DDX41 DDX42 DDX46 DDX47 DDX49 DDX5 DDX50 DDX51 DDX52 DDX54 DDX55 DDX56 DDX6 DEK DENR DHCR7 DHX15 DHX16 DHX29 DHX30 DHX33 DHX35 DHX36 DHX37 DHX38 DHX40 DHX57 DHX8 DHX9 DIDO1 DIS3 DKC1 DLG3 DMAP1 DNM2 DPM1 DPY30 DR1 DRG1 DRG2 DSC2 DSC3 DSG1 DSG2 DTX3L DUS3L DYNC2I1 DYNC2I2 DZIP3 E2F6 E2F7 EBNA1BP2 EDC4 EDF1 EED EEF1A1 EEF1B2 EEF1D EEF1G EEF2 EEFSEC EFEMP1 EFHD2 EHD4 EHMT1 EHMT2 EI24 ELAVL1 ELOA ELOB ELOC ELP1 EMC1 EMC10 EMC2 EMC7 EMC8 EMD ENAH ENY2 EP300 EP400 EPPK1 EPS8 ERCC2 ERCC3 ERCC6 ERVMER34-1 ESCO2 ESF1 ESRP2 ESRRA ESS2 ESYT1 ESYT2 ETFB EWSR1 EXD2 EXOC1 EXOC2 EXOC4 EXOC6 EXOC7 EXOC8 EZH2 FABP5 FAF2 FANCI FARP1 FAS FAT1 FBLL1 FBLN2 FBXW11 FCF1 FEN1 FHL1 FIG4 FKBP3 FKBP4 FKBP8 FLII FLNA FLNB FLNC FLOT1 FLOT2 FMNL2 FMOD FMR1 FN1 FRG1 FSCN1 FUBP1 FUBP3 FUS FXR1 FXR2 FYRD1 GALK1 GANAB GAR1 GATD1 GFPT1 GID8 GLE1 GLRX3 GLYR1 GNA11 GNA13 GNAI1 GNAI2 GNAI3 GNL3 GNL3L GOPC GOSR1 GPC1 GPC4 GPC6 GPKOW GPRASP2 GRB2 GRSF1 GRWD1 GSTM3 GSTO1 GSTP1 GTF2B GTF2I GTPBP4 GTSE1 GYS1 GZF1 HACD3 HAUS1 HAX1 HBB HBS1L HCFC1 HDAC1 HDAC2 HDAC6 HDGF HDX HELLS HELZ HELZ2 HERC2 HERC5 HIC2 HIRA HK1 HLTF HMGA1 HMGA2 HMGB1 HMGB2 HMGN1 HMGN2 HMGN3 HMGN4 HMOX2 HNRNPC HNRNPD HNRNPF HNRNPK HNRNPL HNRNPM HNRNPR HNRNPU HPRT1 HSD17B10 HSDL2 HUWE1 HYOU1 ICE1 IGF2R IKBIP IKBKG ILF2 ILF3 ILK ILKAP IMP3 IMP4 ING4 ING5 INO80 INTS12 INTS5 IPO4 IPO5 IPO7 IPO8 IQCB1 IRS4 ISY1 ITGAM ITIH4 ITPR3 IVNS1ABP IWS1 JADE1 JADE3 JAK1 JPH1 JUN KANK1 KANK2 KAT2A KAT5 KAT6A KAT6B KAT7 KCTD2 KCTD5 KDM1A KDM1B KDM2A KDM2B KDM5A KDM5B KEAP1 KHSRP KIF11 KIF14 KIF22 KIF23 KIF27 KIF2A KIF2C KIF4A KIF5B KIFC1 KIN KLC1 KLHL7 KMT2A KMT2B KNOP1 KPNB1 KPRP KRI1 KRR1 KTN1 LAMA3 LARP1 LARP4 LARP7 LASP1 LBR LCORL LDHA LDHB LEMD2 LEMD3 LENG8 LEO1 LIMA1 LIMS1 LIN7C LLPH LMAN1 LMAN2 LMNA LMNB1 LMNB2 LMO7 LOXL1 LRCH2 LRCH3 LRIF1 LRWD1 LSG1 LSM10 LSM11 LSM12 LSM2 LSM3 LSM4 LSM5 LSM6 LSM7 LSM8 LTBP1 LTN1 LTV1 LUC7L LUZP1 LYAR LZTS2 MACF1 MAEA MAGT1 MAK16 MAP1B MAP2 MAP4 MAP7 MAP9 MARK2 MARK3 MATR3 MAX MAZ MBD1 MBD2 MBD3 MBD4 MBNL1 MCM10 MCM2 MCM3 MCM3AP MCM4 MCM5 MCM6 MCM7 MCRS1 MCTS1 MDC1 MDN1 MEAF6 MECP2 MED14 MED17 MED19 MED4 MEN1 MEPCE MFAP1 MFGE8 MGAT1 MGST1 MGST3 MICOS13 MIF MISP3 MKLN1 MKRN2 MLEC MLF1 MLF2 MLH1 MLLT1 MLLT3 MMGT1 MMS19 MOB2 MOGS MORC2 MORC3 MORC4 MOV10 MPDZ MPHOSPH10 MPRIP MRE11 MRGBP MRTO4 MSH2 MSH3 MSH6 MSI2 MSL1 MTA1 MTA2 MTA3 MTCL2 MTDH MTF2 MTMR1 MTPN MTREX MTX1 MTX2 MYCBP MYEF2 MYH14 MYL3 MYL6 MYL6B MYLK MYO19 MYO1B MYO1C MYO1D MYO1E MYO5A MYO5B MYO5C MYO6 MZT2A NAA10 NAA15 NAA40 NACC1 NASP NAT10 NBN NCBP1 NCBP2 NCBP3 NCLN NCOR1 NDC1 NDE1 NDNF NEDD8 NEFL NELFA NELFE NET1 NEXN NF1 NFIL3 NFXL1 NGDN NHP2 NIP7 NIPBL NKRF NKTR NLE1 NLRX1 NME2 NMT1 NOB1 NOC2L NOC3L NOC4L NOL10 NOL11 NOL12 NOL6 NOL7 NOL8 NOL9 NOLC1 NOM1 NOMO2 NONO NOP10 NOP14 NOP16 NOP53 NOP56 NOP58 NOP9 NOS1AP NOSIP NPM1 NPM3 NQO2 NSA2 NSD1 NSD2 NSD3 NSF NSMCE3 NSMCE4A NSRP1 NTPCR NUB1 NUCKS1 NUDC NUDT16L1 NUDT21 NUFIP2 NUMA1 NUMB NUP35 NUP37 NUP42 NUP43 NUP50 NUP54 NUP62 NUP85 NUP88 NUP93 NUP98 NUSAP1 NVL NXF1 OASL OCRL ODR4 OGT OLA1 ORC1 ORC2 ORC3 ORC5 OTUD4 OXSR1 P4HA1 P4HB PA2G4 PABPC1 PABPC3 PABPC4 PABPN1 PAF1 PALB2 PALLD PALM2AKAP2 PALS1 PARD3 PARN PARP12 PATJ PATZ1 PAWR PBRM1 PCBP1 PCBP2 PCF11 PCGF1 PCGF6 PCID2 PCM1 PCNA PCNP PCNT PDCD11 PDCD2 PDCD5 PDCD6 PDCD7 PDGFA PDIA3 PDIA4 PDIA5 PDIA6 PDS5A PDS5B PEAK1 PELO PELP1 PGAM1 PGK1 PHB1 PHB2 PHC1 PHC2 PHF10 PHF14 PHF2 PHF3 PHF5A PHF6 PHF8 PHGDH PHKG2 PHRF1 PI4KA PIGK PIGN PIK3R2 PIN1 PITX2 PKN2 PKN3 PKP2 PKP4 PLCD3 PLEC PLK1 PLOD1 PLOD3 PLRG1 PML PNISR PNKP PNMA2 PNO1 POGZ POLDIP3 POLR1C POLR1D POLR1E POLR1F POLR1G POLR2A POLR2B POLR2C POLR2D POLR2G POLR2I POLR2J POP1 POP4 POP7 PPIA PPIB PPID PPIE PPIG PPIH PPIL1 PPIL2 PPIL3 PPIL4 PPM1B PPM1D PPM1G PPP1CA PPP1CB PPP1R12A PPP1R3A PPP2R1A PPP5C PPP6R1 PPWD1 PQBP1 PRDM2 PRDX1 PRDX2 PRDX4 PRDX6 PREB PRKDC PRMT1 PRPF19 PRPF3 PRPF31 PRPS1 PRR11 PRR12 PRR14 PRR3 PSMD1 PSMD2 PSMD3 PSMD4 PSMD6 PSMD7 PSMD8 PSME3 PSPC1 PTBP1 PTBP3 PTMA PTPRF PTS PUF60 PUM1 PUM3 PURA PWP1 PWP2 PYCR2 QKI QPCT QPCTL RAB10 RAB13 RAB14 RAB1A RAB1B RAB21 RAB2A RAB32 RAB5B RAB5C RAB6A RAB7A RAB9A RABL3 RAC1 RAD18 RAD21 RAD50 RAD51 RADX RAF1 RAI1 RAI14 RALA RALY RAN RAP1A RAP2C RBBP4 RBBP5 RBBP6 RBBP7 RBM10 RBM14 RBM15 RBM17 RBM19 RBM22 RBM23 RBM25 RBM26 RBM27 RBM28 RBM3 RBM34 RBM39 RBM4 RBM42 RBM45 RBM4B RBM5 RBM6 RBM7 RBM8A RBMX RBMX2 RBP2 RBPJ RBX1 RCC1 RCC2 RCL1 RCN1 RCN2 RCOR1 RECQL5 REST REXO4 RFC1 RFC2 RFC3 RFC4 RFC5 RGPD5 RGPD8 RHEB RHOA RIF1 RING1 RIOK1 RIOK3 RIPK1 RLF RMDN3 RMND1 RMP64 RNF40 RNF6 RNPC3 RNPS1 ROCK1 RP9 RPA1 RPA2 RPF1 RPF2 RPN1 RPN2 RPP14 RPP30 RPP40 RPRD2 RPS19BP1 RRBP1 RREB1 RRN3 RRP12 RRP15 RRS1 RSBN1 RSF1 RSL24D1 RSRC1 RSRC2 RSU1 RTCA RTCB RTF1 RTF2 RTN4 SACM1L SAFB SAFB2 SAMM50 SAP18 SAP30 SAR1A SARNP SART3 SATB2 SAV1 SBDS SBF1 SCAF4 SCAF8 SCAI SCFD1 SCMH1 SCML2 SCN2A SCRIB SCRN1 SCYL2 SDC2 SDC4 SDF2 SEC13 SEC63 SELENOH SENP1 SENP2 SENP3 SENP6 SENP7 SET SETD2 SF3A1 SF3A2 SF3A3 SF3B1 SF3B2 SF3B3 SF3B4 SF3B5 SF3B6 SFPQ SFXN1 SFXN2 SFXN3 SFXN4 SGF29 SGO1 SGO2 SGPL1 SHPRH SIN3A SKA1 SKI SKIC2 SKIC3 SKIC8 SKP1 SLF1 SLF2 SLIT2 SLK SLTM SLU7 SMAD9 SMAP1 SMARCB1 SMC1A SMC2 SMC3 SMC4 SMC5 SMC6 SMG6 SMG9 SMNDC1 SMTN SMU1 SND1 SNRPA SNRPD1 SNRPD2 SNRPD3 SNW1 SNX5 SNX6 SNX9 SOAT1 SON SP110 SPAG1 SPC24 SPCS2 SPCS3 SPICE1 SPIN1 SPIN3 SPIN4 SPTBN1 SPTLC2 SRBD1 SRCAP SREK1 SRP14 SRP19 SRP54 SRP68 SRP72 SRPK1 SRPK2 SRPRA SRPRB SRPX SRRM1 SRRM2 SRRT SRSF1 SRSF2 SRSF3 SRSF4 SRSF5 SRSF6 SRSF7 SRSF8 SRSF9 SS18 SSRP1 STAG1 STAG2 STAT1 STAU1 STAU2 STBD1 STIP1 STK26 STK38 STOM STRAP STRBP STT3A STT3B STUB1 STX12 STX5 STX7 STX8 SUGP1 SUGP2 SULF2 SUN1 SUN2 SUPT4H1 SUPT5H SUPT6H SURF6 SUZ12 SVIL SYBU SYF2 SYK SYMPK SYNE1 SYNE2 TAB2 TAB3 TADA3 TAF1 TAF10 TAF12 TAF15 TAF1A TAF1B TAF1C TAF1D TAF2 TAF3 TAF4 TAF5 TAF6 TAF6L TAF7 TAF9B TAOK2 TARBP2 TASOR TBCB TBCE TBL2 TBL3 TBP TC2N TCF20 TCF25 TDRD3 TDRKH TECR TENT2 TENT4B TERF2 TES TEX10 TFCP2 TFDP1 THOC1 THOC2 THOC3 THOC5 THOC6 THOC7 TIA1 TIAL1 TICRR TJP2 TKT TMCO1 TMED7 TMED9 TMOD1 TMOD2 TMOD3 TMTC3 TNPO1 TOE1 TOM1 TONSL TOP1 TOP2A TOP2B TP53 TPM1 TPM3 TPM4 TPR TPX2 TRA2A TRA2B TRAF4 TRAM1 TRAPPC14 TRIM21 TRIM28 TRIM4 TRIM6 TRIM71 TRIP12 TRIP4 TRIR TRMT1L TRRAP TSPO TSR1 TTC14 TTF1 TTF2 TTK TUT7 TWF1 TWF2 TXLNA U2AF2 U2SURP UACA UBA1 UBA5 UBAC2 UBE2M UBE2N UBE2S UBL5 UBN1 UBN2 UBQLN2 UBTF UCHL1 UFL1 UFM1 UHRF1 UHRF2 UIMC1 UMPS UPF1 URB2 USP9X UTP11 UTP15 UTP18 UTP20 UTP23 UTP25 UTP3 UTP4 UTP6 VAMP3 VAPA VAPB VAT1 VCAN VDAC1 VDAC2 VDAC3 VEZF1 VPS16 VPS4A VPS72 VPS8 VRK1 VRK2 VRK3 VTA1 VTI1B WAC WAPL WBP11 WDHD1 WDR1 WDR12 WDR18 WDR26 WDR3 WDR33 WDR36 WDR43 WDR46 WDR48 WDR5 WDR55 WDR6 WDR70 WDR74 WDR75 WDR76 WDR77 WDR82 WDR83 WIZ WRN XAB2 XIRP2 XPC XPO1 XPO5 XPR1 XRCC1 XRCC5 XRCC6 XRN1 XRN2 YLPM1 YPEL5 ZBED4 ZBTB2 ZBTB5 ZBTB9 ZC3H4 ZC3H6 ZC3H8 ZCRB1 ZDBF2 ZFHX3 ZFHX4 ZFP3 ZFP62 ZFP91 ZFR ZFY ZMAT5 ZMYM1 ZMYM2 ZMYM3 ZMYM4 ZNF146 ZNF22 ZNF24 ZNF48 ZNF8 ZW10 ZYX ZZZ3
Column: FSB2-39-e70632-s002.xlsx-CHD1C-Gene_Name

Paper: PMC12080455 (part 2 of 4)
